Paper: PMC8477535 (part 19 of 25)
Gene lists read by software from the paper's tables and supplementary files (Rummagene). Names were converted to human gene symbols, whatever the organism studied; row order is not kept.

Column: 12943_2021_1419_MOESM23_ESM.xlsx-C18_KC-4-Unnamed_0; 12943_2021_1419_MOESM23_ESM.xlsx-C18_KC-4-Gene
Caption: chemokines CCL17 and CCL18, LTB, and TMSB4X (Thymosin beta-4) compared to nonlesional MF (Table S**22**)  Additional file 23: Table S22
Genes (431): ACTA2, ACTB, ADRB2, AHNAK2, AKR1B10, ALDH3A1, ALDH3A2, ALDOA, ANKRD37, ANXA1, ANXA5, AP2M1, AP2S1, APOD, APOE, AREG, ARHGDIA, ARHGDIB, ARL4A, ARL4D, ARL6IP1, ARPC1B, ARPC3, ATF3, ATOX1, ATP5F1B, ATP5F1E, ATP5MC3, ATP5ME, ATP5MF, ATP5MG, ATP5MJ, ATP5MK, ATP5PD, ATP5PF, BRD2, BSG, BTG1, BTG2, C12orf75, C1R, C1S, C21orf91, CACNB4, CALR, CAP1, CAPNS2, CAVIN1, CCDC124, CCL17, CCL18, CCL19, CCL2, CCN1, CCNB1, CCND1, CD151, CD47, CD52, CD55, CD63, CD74, CDC42EP1, CDCA7L, CDH3, CDHR1, CDKN1A, CFAP68, CFL1, CHP2, CIMAP1B, CIRBP, CKB, CLCA2, CLDN1, CLEC2A, COL17A1, COL6A1, COL6A2, COL6A3, COPS9, CORO1A, CORO1B, COX5B, COX6A1, COX6B1, COX6C, COX7A2, COX7B, COX7C, COX8A, COXFA4, COXFA4L2, CRABP2, CRIP2, CRYAB, CST3, CSTB, CTSB, CTSC, CTSL, CYBA, DBI, DCD, DCN, DDB2, DDX21, DMKN, DNAJA1, DNAJB1, DSC1, DSC2, DSG1, DSG3, DSP, DST, DUSP1, EEF1A1, EEF1B2, EEF2K, EGR1, EIF3L, EIF4A2, EIF4EBP1, ELOB, EMP3, ENO1, EPHB6, ETHE1, EXPH5, EZR, FABP5, FBXW7, FKBP1A, FN1, FOS, FOSB, FTL, FXYD5, GADD45GIP1, GJB2, GOLGB1, GPBP1, GPI, GPNMB, GPR15LG, GPX4, GSTM3, GSTP1, GTF3C6, H1-3, H1-4, H3-3B, H4C3, HERPUD1, HES1, HEXIM1, HLA-B, HLA-DPA1, HLA-DPB1, HLA-DQA1, HLA-DQB1, HLA-DRA, HLA-DRB1, HOPX, HSP90AA1, HSP90AB1, HSPA1B, HSPA2, HSPE1, HSPH1, ID1, ID2, ID3, IFI27L2, IFITM1, IFITM2, IFITM3, IFRD1, IGFBP6, IGFBP7, IGFL1, IL1R2, IL32, INTS6, IRF1, IRF6, JUN, JUNB, KITLG, KLC3, KLF10, KLF4, KLF5, KLK11, KPNA2, KRT1, KRT10, KRT15, KRT16, KRT17, KRT2, KRT31, KRT6A, KRT6B, KRT6C, KRTCAP2, LAD1, LAMB4, LAPTM5, LDAF1, LDHA, LDHB, LGALS1, LGALS3, LGALS3BP, LMO4, LSM7, LSP1, LTF, LUC7L3, LUM, MAFB, MICOS10, MICOS13, MRPL20, MRPL41, MRPL52, MT-ATP8, MT-ND3, MT-ND4L, MT-ND5, MT1E, MT1M, MT2A, MT4, MVP, MYC, MYH9, MYL9, NAA38, NAB1, NACA, NDUFA1, NDUFA13, NDUFA6, NDUFB1, NDUFB2, NDUFB3, NDUFB4, NDUFB7, NDUFC1, NDUFS5, NDUFS6, NFKBIA, NHP2, NNMT, NOP10, NOP53, NR4A1, NUPR1, OST4, PDCD4, PDIA6, PDPN, PDZK1IP1, PERP, PET100, PFN1, PGAM1, PHB1, PHLDA2, PKM, PLIN2, PLK2, PNRC1, POLR2I, POLR2L, POMP, POSTN, PPDPF, PPIB, PPP1R10, PPT1, PRMT1, PSMB10, PSMB3, PSME1, PSME2, PTGDS, PTPRC, PYGL, RAC2, RACK1, RAN, RARRES2, RHOB, RNASE1, ROMO1, RORA, RPL10, RPL10A, RPL12, RPL13, RPL13A, RPL14, RPL18, RPL27, RPL3, RPL36AL, RPL38, RPL41, RPL5, RPL6, RPL7, RPL7A, RPL8, RPL9, RPLP0, RPLP1, RPS2, RPS20, RPS21, RPS27, RPS29, RPS3, RPS3A, RPS4X, RPS4Y1, RPS5, RPS6, RPS7, RPS8, RPSA, RSRP1, S100A11, S100A13, S100A2, S100A4, S100A6, S100A7, S100A8, S100A9, SCAND1, SEC61B, SEC61G, SELENOM, SELENOW, SEM1, SERF2, SERPINB1, SERPINB13, SERPINB2, SERPINB3, SERPINB4, SERPINF1, SERPING1, SERTAD1, SH3BGRL3, SLC38A2, SLIRP, SMG1, SNRPE, SNRPF, SNRPG, SOD2, SPARCL1, SPINK5, SPRR1B, SQSTM1, SRGN, SRSF11, STEAP4, SUB1, SYNE2, SYT8, TAGLN, TAPBP, TENT5A, TFAP2A, TFAP2C, THEM5, TIMM10, TIMM13, TIMM8B, TIMP1, TIPARP, TKT, TM4SF1, TMA7, TMEM258, TMSB10, TMSB4X, TNC, TNFAIP3, TNFRSF12A, TNFSF10, TOB1, TOB2, TPI1, TPM2, TPM4, TPPP3, TRMT112, TSC22D1, TUBA1C, TUBA4A, TUBB2A, TUBB6, TUT4, TXN, TXNDC17, TXNIP, TYMP, TYROBP, UBB, UBC, UBL5, UQCR10, UQCR11, UQCRB, UQCRFS1, UQCRH, UQCRQ, VIM, VSIG10L2, VSNL1, YME1L1, YWHAQ, ZFP36L1, ZFP36L2

Column: 12943_2021_1419_MOESM23_ESM.xlsx-C19_BC_PC-Unnamed_0; 12943_2021_1419_MOESM23_ESM.xlsx-C19_BC_PC-Gene
Caption: chemokines CCL17 and CCL18, LTB, and TMSB4X (Thymosin beta-4) compared to nonlesional MF (Table S**22**)  Additional file 23: Table S22
Genes (924): ABHD14B, ABI1, ABRACL, ACAP1, ACP1, ACP5, ACTB, ACTG1, ACTR2, ACTR3, ADAM28, ADH5, AFF3, AHCY, AIF1, AKAP13, AKIRIN2, ALDH9A1, ALDOA, ALOX5AP, ANKRD10, ANKRD12, ANKRD37, ANKRD44, ANP32A, ANXA6, AP2S1, APBB1IP, APEX1, APH1A, APP, APRT, ARF1, ARGLU1, ARHGAP15, ARHGAP24, ARHGAP25, ARHGAP30, ARHGAP4, ARHGAP9, ARHGDIA, ARHGDIB, ARHGEF1, ARID4B, ARL6IP1, ARL6IP5, ARPC1B, ARPC2, ARPC3, ARPC4, ARPC5, ARPC5L, ATF3, ATF7IP, ATG12, ATP5F1A, ATP5F1B, ATP5F1C, ATP5F1E, ATP5IF1, ATP5MC2, ATP5MC3, ATP5MF, ATP5MG, ATP5MJ, ATP5PB, ATP5PD, ATP6AP2, ATP6V0E1, ATP6V1G1, ATXN10, B4GALT1, BANF1, BANK1, BAX, BAZ1A, BBLN, BBX, BCAS4, BCL11A, BCL2A1, BDP1, BLK, BLNK, BLOC1S2, BNIP2, BOD1L1, BRD2, BRK1, BTF3, BTG1, BTK, C11orf58, C19orf53, C1orf162, CALM2, CAP1, CAPG, CAPZA1, CAPZA2, CAPZB, CAT, CCAR1, CCDC12, CCDC50, CCDC80, CCDC88A, CCL13, CCL17, CCL18, CCL19, CCND3, CCNI, CCT2, CCT3, CCT4, CCT6A, CCT7, CCT8, CD164, CD19, CD22, CD24, CD37, CD40, CD44, CD48, CD52, CD53, CD68, CD69, CD74, CD79B, CD82, CD83, CD99, CDC123, CDC40, CDC42, CDC42SE2, CELF2, CEP57, CFL1, CGGBP1, CHCHD2, CHD1, CHD2, CHD9, CIB1, CIITA, CIRBP, CLIC1, CLTA, CMTM6, CNBP, CNDP2, CNIH1, CNN2, CNOT7, CNPPD1, CNPY3, CNTRL, COL1A1, COL1A2, COMMD6, CORO1A, CORO1B, COX4I1, COX6A1, COX6B1, COX6C, COX7C, COX8A, COXFA4, CSDE1, CSK, CSNK1A1, CST3, CTSA, CTSB, CTSC, CTSH, CTSS, CXCR3, CXCR4, CYB561A3, CYBA, CYBB, CYBC1, CYFIP2, CYTH4, DAP3, DAZAP2, DBI, DBNL, DCK, DCN, DCTN2, DDIT4, DDT, DDX17, DDX21, DDX39A, DDX5, DECR1, DEF6, DERL3, DHRS7, DHX36, DMKN, DNAJA2, DNAJB1, DNAJB14, DNAJB6, DNTTIP2, DOCK8, DRAM2, DSP, DUSP1, ECHDC1, EEF1A1, EEF1B2, EEF1D, EEF1G, EEF2, EID1, EIF1, EIF1B, EIF2A, EIF2S3, EIF3D, EIF3E, EIF3F, EIF3G, EIF3H, EIF3I, EIF3K, EIF3L, EIF3M, EIF4A2, EIF4B, EIF4G2, EIF4H, EIF5A, ELMO1, ELOVL5, EML4, ENO1, EPC1, ERAP2, ERH, ERICH1, ERLEC1, ERP29, ETFA, EVI2B, EVL, EWSR1, FABP5, FAU, FBL, FCER1G, FCER2, FCHSD2, FCMR, FDFT1, FERMT3, FIP1L1, FKBP11, FKBP1A, FKBP2, FKBP8, FLI1, FLNA, FNBP4, FOS, FOSB, FOXP1, FTH1, FTL, FUS, FXYD5, FYB1, FYRD1, G0S2, GAPDH, GAPT, GBP4, GCA, GDI2, GGNBP2, GHITM, GLIPR1, GMFG, GNG5, GNL3, GPBP1, GPR183, GPSM3, GPX4, GRN, GSTK1, GTF2A2, GZMB, H3-3A, H4C3, HADHA, HCLS1, HCST, HIF1A, HIGD2A, HINT1, HLA-A, HLA-B, HLA-DMA, HLA-DMB, HLA-DOA, HLA-DPA1, HLA-DPB1, HLA-DQA1, HLA-DQB1, HLA-DRA, HLA-DRB1, HLA-DRB5, HLA-E, HLA-F, HMGB1, HMGN2, HMGN4, HNRNPA0, HNRNPA1, HNRNPA2B1, HNRNPA3, HNRNPC, HNRNPDL, HNRNPF, HNRNPK, HNRNPM, HNRNPR, HNRNPU, HPS1, HSP90AA1, HSP90B1, HSPA1A, HSPA1B, HSPA4, HSPA9, HSPD1, HSPE1, HSPH1, HVCN1, IDH3A, IDS, IFI16, IFI27, IFI44L, IFI6, IFITM2, IGLL5, IKZF1, IKZF3, IL16, IL32, IL3RA, ILF2, ILF3, IMMT, IMP3, IMPDH2, INPP5D, IRF7, IRF8, ISG15, ITGA4, ITGB2, ITPA, JCHAIN, JMJD1C, JUN, JUNB, KDM5A, KHDRBS1, KIF5B, KMT2E, KRT1, KRT10, KRT15, KRT16, KRT2, KRT6A, KRTDAP, KXD1, LAMTOR5, LAP3, LAPTM5, LAT2, LBH, LCP1, LDHA, LDHB, LGALS7, LGALS7B, LGALS9, LIMD2, LITAF, LMAN1, LMBRD1, LNPEP, LPXN, LRRFIP1, LSM4, LSM7, LSM8, LSP1, LTB, LUC7L2, LUC7L3, LY86, LYZ, M6PR, MACROH2A1, MAN2B1, MAPRE2, MARCHF1, MAT2B, MAX, MBNL1, MCL1, MDH1, MDH2, MEAF6, MED10, MED28, MEF2C, MFF, MICOS10, MICOS13, MIF, MLF2, MOB1A, MORC3, MORF4L1, MRPL3, MRPL4, MRPS12, MRPS35, MS4A1, MS4A6A, MSN, MT-ATP6, MT-ATP8, MT-CO1, MT-CO3, MT-ND1, MT-ND3, MT-ND4, MT-ND4L, MT-ND5, MT-ND6, MT2A, MTDH, MTPN, MYCBP2, MYH9, MYL12A, MYL12B, MZB1, N4BP2L2, NACA, NAP1L1, NAPA, NBDY, NBN, NCF1, NCF4, NCKAP1L, NDUFA12, NDUFA2, NDUFS5, NDUFV1, NECAP2, NEMF, NFKB2, NHP2, NIBAN3, NKTR, NME2, NONO, NOP10, NOP53, NOP58, NPM1, NR3C1, NRDC, NSA2, NUB1, NUCB2, NUCKS1, NUCLEOLIN, NUTF2, OAZ1, OCIAD1, OFD1, OGA, ORMDL1, OSGEP, OSTF1, OTUB1, OXA1L, PABPC1, PAIP2, PARK7, PARP14, PARP15, PARVG, PAXX, PCBP2, PCM1, PCSK7, PDCD6IP, PEA15, PFDN2, PFDN5, PFN1, PGAM1, PGK1, PHACTR1, PHB1, PHB2, PHF20, PKIG, PKM, PLAC8, PLD4, PLEK, PLP2, PMPCB, PNISR, PNN, PNRC1, PNRC2, POLD4, POLR1D, POLR2G, POMP, POU2F2, PPHLN1, PPIA, PPIH, PPM1K, PPP1CA, PPP1R12A, PPP1R18, PPP1R2, PPP2R1A, PPP4C, PRDX4, PRDX6, PRMT2, PRPF38B, PRPF40A, PRR13, PRRC2C, PSMA1, PSMA5, PSMA7, PSMB10, PSMB3, PSMB8, PSMB9, PSMC4, PSMD11, PSMD4, PSMD6, PSME1, PSME2, PSMF1, PSMG2, PTBP1, PTBP3, PTDSS1, PTGDS, PTMA, PTPN1, PTPN6, PTPN7, PTPRC, PTPRCAP, PTPRE, PTRHD1, PUF60, PYCARD, RAB11B, RAB11FIP1, RAB1B, RAB5C, RAB7A, RAB8A, RABGAP1L, RABGGTB, RAC2, RACK1, RALGPS2, RAN, RANBP2, RAP1A, RAP1B, RBBP4, RBCK1, RBM25, RBM3, RBM39, RBM42, RBMX, RBX1, RCSD1, REL, RESF1, REX1BD, RGS19, RGS2, RHOA, RHOF, RHOG, RHOH, RIPOR2, RNASEK, RNASET2, RNF19A, RNF213, RNPS1, ROCK1, RPL10, RPL10A, RPL11, RPL12, RPL13, RPL13A, RPL14, RPL15, RPL17, RPL18, RPL18A, RPL19, RPL21, RPL22, RPL22L1, RPL23, RPL23A, RPL24, RPL26, RPL27, RPL27A, RPL28, RPL29, RPL3, RPL30, RPL31, RPL32, RPL34, RPL35, RPL35A, RPL36, RPL36A, RPL37, RPL37A, RPL38, RPL39, RPL4, RPL41, RPL5, RPL6, RPL7, RPL7A, RPL9, RPLP0, RPLP1, RPLP2, RPS10, RPS11, RPS12, RPS13, RPS14, RPS15, RPS15A, RPS16, RPS17, RPS18, RPS19, RPS2, RPS20, RPS21, RPS23, RPS24, RPS25, RPS26, RPS27, RPS27A, RPS28, RPS29, RPS3, RPS3A, RPS4X, RPS4Y1, RPS5, RPS6, RPS7, RPS8, RPS9, RPSA, RSL1D1, RSL24D1, RSRC2, RTCB, RTF2, RTRAF, RUBCNL, S100A7, S100A8, S100A9, SAMHD1, SARAF, SASH3, SCAF11, SCAMP2, SCAND1, SCP2, SDHC, SDHD, SEC11C, SEC61G, SELENOF, SELENOH, SELENOK, SELENOT, SELL, SEM1, SENP6, SEPTIN1, SEPTIN6, SEPTIN7, SEPTIN9, SERBP1, SERPINB1, SERPINF1, SET, SETX, SF1, SF3A2, SF3B1, SF3B2, SF3B4, SF3B5, SFN, SFPQ, SH3BGRL, SH3BGRL3, SHISA5, SHMT2, SIT1, SLAMF1, SLC25A3, SLC25A5, SLC25A6, SLC2A3, SLC38A1, SLC44A2, SMARCA5, SMC6, SMIM14, SNAP23, SNRNP70, SNRPA1, SNRPB, SNRPD1, SNRPD2, SNRPD3, SNRPE, SNRPF, SNRPG, SNX17, SNX2, SNX5, SON, SP100, SP110, SP140, SPCS2, SPIB, SRGN, SRI, SRP14, SRP9, SRSF10, SRSF11, SRSF2, SRSF3, SRSF5, SRSF7, SSB, SSBP1, SSR4, ST13, STAT1, STAT6, STK17B, STRAP, STX7, SUMO1, SUMO2, SWAP70, SYK, SYNCRIP, SYNGR2, SYNRG, SYPL1, SZRD1, TACC1, TAF15, TAF1D, TAF7, TAGLN2, TAOK3, TAP1, TAPBP, TBC1D10C, TBC1D5, TBCB, TCERG1, TCF4, TCIRG1, TCL1A, TCP1, TENT5C, TERF2IP, TGFBI, TGS1, THRAP3, TIMM10, TIMM13, TKT, TLN1, TMA7, TMEM109, TMEM131L, TMEM14B, TMEM243, TMSB10, TMSB4X, TMX1, TNFAIP8, TNFRSF14, TOMM20, TOMM22, TOMM7, TPM2, TPM3, TPP1, TPR, TPT1, TRA2B, TRAF3IP3, TRAPPC1, TRIM22, TRIM38, TRIR, TRMT112, TUBA1B, TUBB, TUFM, TWF2, TXN, TXNIP, TYROBP, UBA52, UBAC2, UBE2D2, UBE2D3, UBE2E1, UBE2I, UBE2L6, UBE2N, UBL5, UBXN1, UCP2, UGCG, UQCR10, UQCR11, UQCRB, UQCRC2, USP15, UTRN, UVRAG, UXT, VAMP8, VASP, VCP, VIM, VPS13C, VPS29, VPS51, WAS, WASHC4, WBP11, WBP2, WDR1, WIPF1, WSB1, XRCC5, XRCC6, XRN2, YBX1, YME1L1, YWHAB, YWHAZ, ZC3HAV1, ZEB2, ZFAND6, ZFP36L1, ZFR, ZNF207, ZNF292, ZNF428, ZNF800

Column: 12943_2021_1419_MOESM23_ESM.xlsx-C20_MFB-2-Unnamed_0; 12943_2021_1419_MOESM23_ESM.xlsx-C20_MFB-2-Gene
Caption: chemokines CCL17 and CCL18, LTB, and TMSB4X (Thymosin beta-4) compared to nonlesional MF (Table S**22**)  Additional file 23: Table S22
Genes (224): A2M, ACTG2, ACTN1, ACTR3, ADAMTS1, ANPEP, APOD, APOE, APRT, ARL4D, ARPC1B, ATF3, ATOX1, ATP5F1E, ATP5IF1, ATP5MJ, ATP5MK, BRD2, BST2, BTG2, C11orf96, C1R, C1S, CA4, CALML5, CALR, CAV1, CAVIN1, CCL13, CCL14, CCL17, CCL18, CCL19, CCL2, CCL21, CCL26, CD52, CD68, CD74, CDKN1A, CFH, CH25H, CIRBP, COL14A1, COL18A1, COL1A1, COL4A1, COL4A2, COL5A2, COL6A1, COL6A2, COL6A3, COPS9, COX6B1, CRYAB, CSRNP1, CST3, CSTB, CTSB, CTSC, CTSH, CXCL2, CYBA, DDIT3, DDIT4, DNAJB1, DSP, EGR1, EIF5, ELOB, EMP3, ENO1, FABP5, FKBP1A, FN1, FOS, FOSB, FSTL1, FXYD1, GADD45B, GBP1, GEM, GMFG, H3-3B, HAPLN3, HIF1A, HLA-DPA1, HLA-DPB1, HLA-DRA, HLA-DRB1, HSP90AA1, HSP90AB1, HSPA1A, HSPA1B, HSPA8, HSPB7, ID4, IER2, IER3, IFNAR1, IGFBP6, IL32, IL6, IRF1, ISYNA1, ITGA1, ITIH5, JUN, JUNB, KLF5, KMT2E, KRT1, KRT10, KRT15, KRT16, KRT6A, KRT6B, LAP3, LAPTM5, LBH, MAFB, MAMDC2, MEF2A, MGLL, MICOS13, MIF, MT-ND3, MT-ND4L, MT-ND5, MT1A, MYC, NABP1, NDUFB2, NFKBIA, NFKBIZ, NNMT, NOP10, NR4A1, NR4A2, NUB1, OST4, P4HB, PDCD5, PDIA4, PEBP1, PECAM1, POLR2L, POSTN, PPA1, PPDPF, PPIB, PPP1CA, PPP1R15A, PRSS23, PYCARD, RASD1, RCN1, RGS16, RNASE1, RPL13A, RPL28, RPL36, RPL39, RPL5, RPLP2, RPS20, RPS27, RPS28, RSRP1, S100A11, S100A13, S100A2, S100A7, S100A8, S100A9, SAT1, SCAND1, SDCBP, SEC61G, SELENBP1, SEM1, SEPTIN7, SERF2, SERPINB3, SERPINB4, SERPINF1, SERPING1, SERTAD1, SERTAD3, SH3BGRL3, SLC2A3, SOCS3, SRGN, SRPX, STEAP4, SUB1, TCIM, THY1, TIMP1, TM9SF2, TMEM176A, TMSB10, TMSB4X, TNC, TNFRSF11B, TPM4, TSC22D1, TUBB2A, TUBB4B, TXN, TXNIP, TYMP, TYROBP, UBB, UBC, UBD, UQCR11, VAMP5, VAMP8, WARS1, ZFP36, ZFP36L1, ZFP36L2, ZNF331

Column: 12943_2021_1419_MOESM23_ESM.xlsx-C21_MEL-Unnamed_0; 12943_2021_1419_MOESM23_ESM.xlsx-C21_MEL-Gene
Caption: chemokines CCL17 and CCL18, LTB, and TMSB4X (Thymosin beta-4) compared to nonlesional MF (Table S**22**)  Additional file 23: Table S22
Genes (556): A2M, ABCA1, ABCA5, ABCC9, ABHD2, ACKR1, ACTB, ADCY2, ADGRG1, ADI1, AGRN, AGT, AHNAK, AIG1, AKAP12, ALDH7A1, ALX1, ANKRD28, ANKRD37, AOPEP, AP3M2, APCDD1, APH1A, APOE, APP, AQP3, ARF1, ARHGDIB, ARL2, ARL6IP1, ARL6IP5, ARL6IP6, ARMC9, ARMCX1, ASAH1, ASB8, ASPA, ATP1B1, ATP6AP2, ATP6V1B2, ATRAID, B3GAT3, BACE2, BAIAP2, BCAN, BCAP31, BCHE, BEX4, BPTF, BSG, BTG1, C11orf24, C12orf57, C1S, C1orf198, C1orf21, CA14, CA2, CABLES1, CADM1, CADM3, CALD1, CALM2, CALML3, CAMSAP2, CAPN3, CAV1, CBR1, CCDC80, CCL14, CCL26, CCL5, CCN5, CCNI, CCS, CD37, CD44, CD46, CD52, CD59, CD63, CD69, CD74, CD82, CD9, CD99, CDC42EP3, CDH19, CDH3, CDK2, CEP57, CEP72, CERT1, CFAP97, CFL2, CIRBP, CISD1, CKB, CLASP2, CLCN3, CLDND1, CLEC12B, CLIP1, CLU, CNPY2, CNTN1, COL15A1, COL24A1, COL6A1, COL6A2, COL6A3, COMP, COMT, COPS2, CORO1A, CPQ, CRABP1, CRIP1, CRYAB, CRYM, CSDE1, CSRP1, CTNNA1, CTNNB1, CTSA, CTSF, CXCR4, CYB561A3, CYP27A1, DCN, DCT, DDIT3, DDIT4, DDX24, DENND2B, DHRS7, DMD, DPP6, DSG3, DST, DSTYK, DUSP1, DYNC1LI2, EDNRB, EEA1, EGLN3, EID1, EIF1B, EIF3L, EIF4EBP3, ELF1, EMP1, EMP3, ENDOD1, ENO1, ENPP2, ERGIC3, ETFB, EZR, FABP5, FADS2, FAM114A1, FAM13A, FBXO7, FCGRT, FDFT1, FEZ1, FGFBP2, FGFR1OP2, FMN1, FRZB, FTH1, FUS, GABARAPL1, GALNTL6, GAPDH, GAPDHS, GAS7, GCNT2, GNAI1, GNG2, GNPTAB, GPAT4, GPM6B, GPNMB, GPR143, GPR155, GRN, GSN, GSTM2, GSTM3, GTF2F2, GULP1, H1-4, H2AC25, H3-3B, HACD3, HACL2, HADHA, HBP1, HCLS1, HCST, HERC2, HES1, HIBCH, HLA-A, HLA-DMA, HLA-DPA1, HLA-DPB1, HLA-DQB1, HLA-DRA, HLA-DRB1, HLA-E, HMG20B, HMGN3, HNMT, HOOK3, HPS5, HSP90AA1, HSPA12A, HSPB1, IAH1, ID1, ID3, IDH1, IFITM1, IFITM2, IFITM3, IFT81, IGFBP6, IGFL1, IGSF11, IL32, INPP4B, IRF4, IRS2, ISG20, ISLR, ITGB1, ITGB2, ITM2B, ITPRID2, IVNS1ABP, KCNAB2, KCNJ13, KIDINS220, KIF3A, KIT, KLF6, KLHL28, KMT2E, KRT10, KRT14, KRT15, KRT16, KRT2, KRT6A, KRT6B, KRT6C, LAMP2, LAPTM4A, LAPTM5, LCP1, LDAF1, LGALS3, LGALS3BP, LGI3, LMBRD1, LMNA, LONRF1, LPL, LPP, LRPAP1, LSAMP, LY6D, LYST, LYZ, MAGED2, MAP1B, MATN2, MBNL2, MBP, MC1R, MCOLN3, MED4, MFSD12, MGST3, MIA, MIF, MITF, MKRN2, MLANA, MLEC, MLPH, MMP14, MMP2, MOK, MPC1, MRFAP1, MRPS18B, MS4A6A, MT-CYB, MT-ND5, MT1X, MT2A, MTSS1, MXI1, MYL9, MYO10, MYO5A, N4BP2L2, NCKAP1, NDE1, NDRG2, NFATC2, NNMT, NPC2, NR4A1, NRXN3, NSG1, NUCKS1, OCA2, OPTN, OS9, OSBPL1A, OSBPL8, OSBPL9, OSTM1, P2RX7, PACSIN2, PAG1, PAX3, PCDH11X, PCDH7, PCSK2, PDE4DIP, PDZK1IP1, PEBP1, PECAM1, PEPD, PFKM, PHGDH, PHLDA1, PHLDA2, PHPT1, PIGT, PIK3R1, PIR, PKHD1, PLAG1, PLD3, PLEKHA5, PLOD3, PLP1, PLPPR4, PLXNC1, PMM1, PMP22, PNISR, PNRC1, POLB, PON2, PPDPF, PPFIBP1, PPP1R15A, PRELP, PRMT2, PSAP, PSEN2, PSRC1, PTGDS, PTPRC, PTPRCAP, PTPRJ, PTPRM, PTPRZ1, PYURF, QKI, QPCT, RAB14, RAB2A, RAB38, RAB5B, RAB5C, RAC2, RARRES2, RASSF1, RBBP6, RBM25, RENBP, RETSAT, REXO2, RFTN2, RGS3, RHOB, RNASE1, RND3, RNF13, RNF7, RPL18A, RPL26, RPL28, RPL35, RPL39, RPLP2, RPS13, RPS15A, RPS18, RPS23, RPS24, RPS25, RPS26, RPS27, RSBN1L, RSRC2, RSRP1, RTF1, RUNX3, S100A1, S100A11, S100A14, S100A2, S100A4, S100A6, S100A7, S100A8, S100A9, SAA1, SAT1, SBSN, SCARB2, SCD, SCOC, SDCBP, SDF4, SEC22C, SEL1L, SELENOP, SELENOW, SEMA3C, SEPTIN4, SEPTIN6, SEPTIN7, SERINC1, SERPINB3, SERPINB4, SERPINF1, SERPING1, SFN, SGCD, SGCE, SGK1, SH3BGRL3, SHPRH, SKP1, SLC16A10, SLC1A4, SLC23A2, SLC24A5, SLC25A13, SLC25A36, SLC35B2, SLC3A2, SLC6A17, SLCO4A1, SLITRK2, SMIM29, SNAI2, SNCA, SNRPN, SOD1, SORT1, SOX10, SOX4, SOX6, SPARC, SPARCL1, SPTBN1, SPTSSA, SRGN, SRPK2, SRSF11, ST3GAL6, ST6GALNAC2, STMN1, STX7, STXBP6, SUB1, SUMF2, SYNGR1, TAF7, TAGLN, TAGLN2, TAX1BP1, TAX1BP3, TBC1D16, TCEAL4, TCEAL9, TCF25, TEAD1, TENT5A, TFAP2A, TFAP2B, TGOLN2, TIMP1, TIMP2, TMEM106B, TMEM220, TMEM59, TMEM87A, TMSB10, TMSB4X, TMTC2, TNC, TOGARAM1, TPCN2, TPM4, TPP1, TPPP3, TPT1, TRIM2, TRIM63, TRPM1, TSC22D1, TSC22D3, TSPAN3, TSPAN4, TTC3, TUBB2A, TUBB2B, TVP23B, TXN, TXNDC17, TYR, TYROBP, TYRP1, U2AF1, UBB, UBE2E1, UBL3, VAT1, VEPH1, VEZF1, VIM, VPS41, WDFY1, WSB1, YWHAE, YWHAZ, ZBTB20, ZEB2, ZFAND5, ZFP36L1, ZFYVE21, ZNF106, ZNF749

Column: 12943_2021_1419_MOESM23_ESM.xlsx-C22_FB-5-Unnamed_0; 12943_2021_1419_MOESM23_ESM.xlsx-C22_FB-5-Gene
Caption: chemokines CCL17 and CCL18, LTB, and TMSB4X (Thymosin beta-4) compared to nonlesional MF (Table S**22**)  Additional file 23: Table S22
Genes (220): ACTA2, ADAM12, ADH1B, AHNAK, AHR, ANGPTL1, APCDD1, APOD, ARPC1B, ATP5F1E, B2M, BGN, BRD2, BTG2, C1QBP, CALD1, CAVIN3, CCDC80, CCDC85B, CCL19, CCL26, CCN2, CCN5, CD34, CD47, CD74, CD82, CDKN1A, CDO1, CERCAM, CFL1, CHRDL1, CLEC11A, CLEC3B, COL11A1, COL12A1, COL18A1, COL4A1, COL4A2, COL5A1, COL5A2, COL5A3, COL6A1, COL6A2, COL6A3, COL6A5, COL6A6, COL7A1, COPS8, COX5A, COX5B, COX6C, COX7B, CRYAB, CST3, CTHRC1, CTSA, CTSB, CTSC, CXCL12, CYP7B1, DCN, DDAH2, DEK, DIO2, DNAJB1, DUT, ELN, ENO1, ETHE1, F2R, F2RL2, FABP5, FAP, FN1, FOSB, FTH1, FTL, GADD45GIP1, GPNMB, GSTM5, GUCY1A1, GUK1, HAPLN3, HIF1A, HLA-A, HLA-B, HLA-DPB1, HLA-DRA, HMGN1, HSP90AA1, HSP90AB1, HSPA1A, HSPA1B, HSPH1, IER3, IFI6, IGF1, IGFBP5, IGFBP7, IL32, INHBA, ITGA1, ITGAV, ITGB5, ITM2A, ITM2B, JUN, KRT10, KRT15, KRT16, KRT6A, LAP3, LDAF1, LDHA, LOXL2, LSP1, LUM, MAFB, MAMDC2, MAP1A, MDK, MGP, MIF, MME, MMP11, MOXD1, MRPL41, MSC, MT-ND3, MT-ND4L, MT-ND5, MT-ND6, MT1E, MT2A, MTHFD2, MYDGF, MYH9, MYL12A, NID2, NNMT, NR4A1, OGN, OLFM2, P4HB, PAG1, PALLD, PAM, PDGFRL, PDIA3, PDK4, PFN1, PI16, PKM, PLOD1, POSTN, PPDPF, PPP1R10, PPP1R15A, PRSS23, PSMB9, PSME2, PTK7, RAB31, RANBP1, RBP5, RCN1, RPL10, RPL22L1, RPL23A, RPL27, RPL37, RPL37A, RPL38, RPL39, RPN2, RPS27, RPS29, RSRP1, RUNX1, S100A2, S100A7, S100A8, S100A9, SELENOP, SEMA5A, SERP1, SERPINB4, SERPINE2, SERPINH1, SFRP2, SLIRP, SMARCB1, SNAI1, SPATS2L, SPHK1, SUGCT, SULF1, TAPBP, TGFB1, TGFBI, TMEM123, TMEM45A, TMSB4X, TNC, TNFRSF12A, TPM1, TPM4, TRAPPC5, TUBA1A, TXNIP, TYMP, UBC, UBD, UBE2A, UQCRFS1, VAMP5, VASN, WNT5A, ZFP36

Column: 12943_2021_1419_MOESM23_ESM.xlsx-C23_KC-5-Unnamed_0; 12943_2021_1419_MOESM23_ESM.xlsx-C23_KC-5-Gene
Caption: chemokines CCL17 and CCL18, LTB, and TMSB4X (Thymosin beta-4) compared to nonlesional MF (Table S**22**)  Additional file 23: Table S22
Genes (189): A2M, ACKR1, ACTB, ADI1, AEBP1, AIF1, ALKBH7, ANKRD37, APOD, AQP5, ARHGDIB, ARPC1B, ATF3, ATP1B1, ATP5MC2, B2M, C1QA, C1QB, C1QC, C1R, C1S, CCL14, CCL17, CCL18, CCL19, CCL2, CCL4, CD14, CD37, CD3E, CD52, CD68, CD74, CD9, CD99, CEACAM6, CFL1, CKB, CLDN1, CLDN3, COL12A1, COL1A1, COL1A2, COL3A1, COL6A1, COL6A2, COL6A3, CORO1A, COX4I1, COX5A, CRIP1, CRYAB, CST3, CTSC, CXCL12, CXCL3, CYBA, CYSTM1, DCN, DCXR, DSP, DST, DSTN, EIF3K, EIF4A3, ELF3, EMP3, FABP5, FCER1G, FKBP1A, FN1, FNBP1L, FTL, FXYD3, FXYD5, GABARAPL2, GMFG, GPRC5A, GSTO2, HCLS1, HCST, HES1, HINT2, HLA-A, HLA-B, HLA-C, HLA-DMA, HLA-DPA1, HLA-DPB1, HLA-DQA1, HLA-DQB1, HLA-DRA, HLA-DRB1, HLA-DRB5, HMGCS2, HOXA7, IER3, IFITM1, IFITM2, IFITM3, IL32, ISCU, KLF4, KRT18, KRT19, KRT23, KRT6A, KRT6C, KRT7, KRT8, LAPTM5, LCP1, LDHB, LGALS1, LGALS3, LRP1, LTF, LUM, LYZ, MAFF, MRPS34, MS4A6A, MT1E, MT1M, MT2A, NDUFB10, NDUFB9, NDUFS3, NFKBIA, NGRN, NIPAL3, NNMT, PCOLCE, PDCD4, PDLIM3, PDLIM4, PEBP1, PECAM1, PERP, POSTN, PPDPF, PRDX5, PTGDS, PTP4A1, PTPRC, PTPRCAP, RAC2, RARRES2, RHOB, RNASE1, RPL28, RPL7, RTN3, S100A2, S100A4, S100A6, S100A7, S100A8, S100A9, SAA1, SERHL2, SERPINB3, SERPINB4, SERPINF1, SERPING1, SH3BGRL3, SH3YL1, SLC2A3, SOX9, SPARCL1, SQSTM1, SRGN, TAGLN2, TECR, THY1, TIMP1, TIPARP, TMSB10, TMSB4X, TNC, TOB1, TPD52L1, TPM3, TSC22D1, TSPO, TYROBP, UQCRB, VAMP5, VIM

Column: 12943_2021_1419_MOESM23_ESM.xlsx-C24_KC-6-Unnamed_0; 12943_2021_1419_MOESM23_ESM.xlsx-C24_KC-6-Gene
Caption: chemokines CCL17 and CCL18, LTB, and TMSB4X (Thymosin beta-4) compared to nonlesional MF (Table S**22**)  Additional file 23: Table S22
Genes (391): ABHD5, ABLIM1, ACKR1, ACTB, ADAMTS1, ADIRF, ADRB2, AHNAK, AHNAK2, AKAP9, ALDH3A2, ALDOA, ALOX15, ANKRD37, ANXA2, ANXA5, APOD, AQP1, AR, AREG, ARHGDIB, ARL4A, ARL4D, ARL6IP1, ARPC1B, ATF3, ATF4, ATP2B4, ATP5F1B, ATP5F1E, ATP5ME, ATP5MG, ATP5MK, B2M, BAG3, BAZ2B, BDP1, BNIPL, BRD2, BSG, BST2, BTG1, BTG2, C1QA, C1S, C1orf52, CALML3, CAV1, CAVIN3, CCL14, CCL17, CCL18, CCL26, CCND1, CCNL1, CD151, CD1C, CD1E, CD52, CD55, CD74, CDH3, CDHR1, CDKN1A, CEP68, CFL1, CHP2, CIRBP, CKS2, CLDN1, CLEC10A, CLEC2A, CLEC7A, CLTA, CLU, CNST, COL17A1, COL6A1, COL6A2, COL6A3, COMP, CORO1A, COX5A, COX7B, COXFA4, COXFA4L3, CPVL, CRABP2, CSRNP1, CST3, CSTB, CTNNBIP1, CTSB, CTSC, CXADR, CYBA, CYP3A5, CYTL1, DAAM1, DAPL1, DCN, DDIT3, DDX17, DDX3X, DEPP1, DMKN, DNAJA1, DNAJB4, DSC1, DSG1, DSP, DYNLL1, EFNA1, EFNB2, EGR1, EIF4EBP1, ELF1, ELF2, ENO1, EPHB6, ETS2, EXPH5, FABP5, FBP1, FBXW7, FCER1G, FKBP1A, FOSB, FRMD4A, FTH1, FTL, FUS, GAPDH, GATA3, GIMAP7, GJA1, GJB2, GNG11, GOLGA4, GOLGB1, GPI, GPNMB, GSTP1, GTF2B, H2AZ1, H3-3B, HERPUD1, HES1, HEXIM1, HLA-C, HLA-DPA1, HLA-DPB1, HLA-DQA1, HLA-DQB1, HLA-DRA, HLA-E, HOPX, HSP90AA1, HSP90AB1, ICAM1, ID1, ID2, IER3, IFI27, IFI44L, IFI6, IFIT1, IFIT2, IFIT3, IFITM1, IGFBP6, IGFL1, IL18, IL1R2, IL33, INTS6, IRF1, ISG15, ITGB2, ITM2A, JMJD1C, JMJD6, KCNK7, KDM5A, KDM6B, KLF4, KLHL21, KLK11, KRT1, KRT10, KRT14, KRT15, KRT16, KRT17, KRT2, KRT6A, KRT6B, KRT6C, KRTDAP, LAPTM5, LCP1, LDHA, LGALS1, LGALS2, LGALS3, LGALS7, LGALS7B, LIMD2, LMCD1, LTF, LUC7L3, LY6E, LY6G6C, LYZ, MAFB, MAFF, MFSD2A, MGME1, MIDN, MIF, MKNK2, MMP12, MRPL41, MS4A6A, MT-ATP8, MT-ND3, MT-ND4L, MT-ND5, MT1E, MT1X, MT2A, MUC15, MX1, MYC, N4BP2L2, NACA, NFE2L2, NFIC, NFKBIA, NFKBIZ, NR4A1, NR4A2, NRP2, NUPR1, OGA, P4HB, PABPC1, PALMD, PCF11, PDCD4, PDIA6, PDPN, PDZK1IP1, PEBP1, PFN1, PGAM1, PIK3C2G, PKM, PKP1, PLIN2, PLK2, PMAIP1, PNISR, PNN, PNRC2, POLR2L, PPFIBP1, PPIB, PPP1R10, PPP1R16A, PPT1, PTPN14, PTPRC, PTPRF, QPCT, RAB25, RAC2, RACK1, RBBP6, RBM25, RBM3, RBM8A, RBP7, REL, RGS16, RHOA, RNASE6, RORA, RPL10, RPL10A, RPL11, RPL12, RPL13A, RPL14, RPL18, RPL19, RPL27, RPL5, RPL6, RPL7, RPL7A, RPL8, RPS27, RPS29, RPS3A, RPS4X, RPS4Y1, RPS5, RPS7, RPS8, RSRP1, S100A10, S100A11, S100A2, S100A4, S100A6, S100A7, S100A8, S100A9, SAA1, SAP18, SAT1, SCAND1, SELE, SELENOK, SELENOW, SERPINA1, SERPINB13, SERPINB2, SERPINB3, SERPINB4, SERPINF1, SERTAD1, SH3BGRL3, SLC38A2, SMG1, SNRPG, SOCS3, SPARCL1, SPI1, SPP1, SRGN, SRSF11, STEAP4, SUB1, SYNE2, TACC2, TAGLN, TCF25, TENT5A, TFAP2A, THEM5, TIPARP, TKT, TM4SF1, TMSB10, TMSB4X, TNC, TNFAIP3, TNFRSF12A, TNFRSF19, TOB1, TOB2, TOX4, TPI1, TPM4, TPPP3, TSC22D1, TUBA1B, TUBB2A, TXN, TXNDC17, TXNIP, TYMP, TYROBP, UBB, UBC, UBD, UQCR11, VDAC1, VIM, VPS36, WNK1, XAF1, YBX1, YBX3, YME1L1, YWHAQ, ZFP36, ZFP36L1, ZFP36L2

Column: 12943_2021_1419_MOESM23_ESM.xlsx-C25_EC-3-Unnamed_0; 12943_2021_1419_MOESM23_ESM.xlsx-C25_EC-3-Gene
Caption: chemokines CCL17 and CCL18, LTB, and TMSB4X (Thymosin beta-4) compared to nonlesional MF (Table S**22**)  Additional file 23: Table S22
Genes (180): ABRACL, ACTB, ADAM15, AP2M1, ARHGAP4, ARL5B, ARPC1B, ATF3, ATOX1, ATP13A3, ATP1B3, ATP5F1E, ATP5MG, ATP5MK, ATP8A1, BAG3, BHLHE40, BMPR2, BTG1, BTG2, CAV1, CAVIN2, CAVIN3, CCL17, CCL18, CCL19, CCL2, CCNL1, CD151, CD58, CD93, CDK2AP1, CDKN1A, CEBPD, CLK1, COL15A1, COL4A1, COL4A2, COXFA4, CRIP1, CSF3, CSRNP1, CST3, CSTB, CTSB, CXCL12, CYBA, DMKN, DNAJA1, DNAJB1, DNAJB4, DSP, DUSP1, EGR1, EGR2, ELOB, ENG, ENO1, EPAS1, ETS2, FBLN5, FKBP1A, FLNA, FOS, FOSB, GADD45B, GJA4, GJA5, GRN, GSTO1, GTF3C6, H3-3B, HEG1, HLA-DRB1, HLA-E, HSP90AA1, HSP90AB1, HSPA1A, HSPA1B, HSPA8, HSPD1, HSPG2, HSPH1, HYAL2, ICAM1, ID1, IER3, IL6, INSIG1, IRF1, ITM2B, JUN, JUNB, KDM6B, KRT1, KRT10, KRT16, KRT2, KRT6A, KRTCAP2, LGALS1, LSM7, LTBP4, MAFF, MALL, MAP1B, MCTP1, MGLL, MIF, MMP2, MT-ND3, MT-ND4L, MT2A, MYC, MYL9, NDUFA11, NDUFA6, NDUFB4, NR4A1, NR4A2, OCIAD2, PDLIM7, PFN1, PHLDA1, PKM, PLPP1, POLR2I, POLR2L, PPIB, PPM1D, PPP1CA, PPP1R10, PPP1R14A, PPP1R15A, PRSS23, RAC2, RBKS, RCAN1, REL, RGS16, RND1, RPL10, RPL8, RSRP1, S100A11, S100A2, S100A4, S100A6, S100A7, S100A8, S100A9, SEC61G, SERF2, SERPINB4, SERTAD1, SH3BGRL3, SLC2A3, SLC6A6, SMAD6, SNRPG, SOCS3, SOS1, SPARC, SPARCL1, SPRY1, SSR4, TAGLN, TBC1D1, THBD, TIMP1, TMSB4X, TPM4, TSC22D1, TXNIP, TYMP, UBC, UBL5, ZC3HAV1, ZFP36, ZFP36L1

Column: 12943_2021_1419_MOESM23_ESM.xlsx-C26_DC-2-Unnamed_0; 12943_2021_1419_MOESM23_ESM.xlsx-C26_DC-2-Gene
Caption: chemokines CCL17 and CCL18, LTB, and TMSB4X (Thymosin beta-4) compared to nonlesional MF (Table S**22**)  Additional file 23: Table S22
Genes (98): AHNAK, ANXA1, AP1S2, ATF3, ATP5F1D, BAG3, BTG2, C1QBP, CAPG, CCL19, CCL4L2, CD1A, CD1C, CD55, CD83, CD99, CDC42EP3, CHMP1B, CKS2, CLEC2B, CLIC1, CSRNP1, CYBA, DDAH2, DNAJA1, DNAJB1, DUSP4, EEF1D, EMP1, EZR, FCER1A, FILIP1L, FNBP1, FOS, FOSB, FRY, GADD45B, GNB2, HLA-DRB5, HSP90AA1, HSPA1A, HSPA1B, HSPA8, HSPH1, IDO1, IFITM2, KDM6B, KLF6, KRT10, KRT16, KRT6A, LAP3, LBH, LGALS1, LGALS3, LMNA, LYZ, MT-ND3, MT-ND4L, NFKBIA, NFKBID, NME4, NR4A1, NR4A2, PAPSS2, PLAUR, PPIF, PPP1R15A, PSMB9, RGS2, RNF144B, RPL10, RPL36A, RPL8, RPS4Y1, S100A2, S100A4, S100A6, S100A7, S100A8, S100A9, SAT1, SELENOK, SERPINB1, SERPINB4, SGK1, SLC2A3, SRSF5, TACSTD2, TCEA3, TMSB4X, TNF, TPM1, TSC22D3, TUBB2A, UBC, ZFP36, ZYX

Column: 12943_2021_1419_MOESM23_ESM.xlsx-C27_DC-3-Unnamed_0; 12943_2021_1419_MOESM23_ESM.xlsx-C27_DC-3-Gene
Caption: chemokines CCL17 and CCL18, LTB, and TMSB4X (Thymosin beta-4) compared to nonlesional MF (Table S**22**)  Additional file 23: Table S22
Genes (40): AP1S2, ATP5F1D, BIRC3, CCR7, CD83, CKS2, CXCR4, DUSP4, FILIP1L, GSTP1, HEBP1, ID2, IRF1, KRT16, KRT6A, MIF, MMP12, MT-ND3, MT-ND4L, NDUFA12, NDUFB3, NFKBIA, NRP2, PDE4B, PELI1, PMAIP1, POGLUT1, RELB, RPL10, RPL27A, RPS18, S100A2, S100A7, S100A8, S100A9, SAT1, SERPINB4, SOCS1, TBC1D8, ZYX

Column: 12943_2021_1419_MOESM23_ESM.xlsx-C28_FB-6-Unnamed_0; 12943_2021_1419_MOESM23_ESM.xlsx-C28_FB-6-Gene
Caption: chemokines CCL17 and CCL18, LTB, and TMSB4X (Thymosin beta-4) compared to nonlesional MF (Table S**22**)  Additional file 23: Table S22
Genes (23): ADAMTS1, AHNAK, ATF3, CCL4, CDKN1A, CEBPD, DNAJB1, EGR1, GPNMB, HSPA1B, IER3, IRF1, JUN, MT-CO2, MT-ND4L, NFKBIA, PCSK1N, PPP1R15A, RGS16, SOCS3, TMSB4X, TOB2, ZFP36
